Paper: PMC7126636
Gene lists read by software from the paper's tables and supplementary files (Rummagene). Names were converted to human gene symbols, whatever the organism studied; row order is not kept.

Column: main.nxml--CD
Caption: defined that have later been shown to be identical to some well-studied cell-surface peptidases (**Table II**)  Cell-Surface Peptidases in the CD NomenclatureCD10CD13CD26CD143CD224Max.1BP-1⧸6C3 antigen
Genes (5): ACE, ANPEP, DPP4, GGT1, MME
